Paper: PMC8946269
Gene lists read by software from the paper's tables and supplementary files (Rummagene). Names were converted to human gene symbols, whatever the organism studied; row order is not kept.

Column: cancers-14-01496.nxml--Symbol
Caption: 10-fold in the VTE group compared to the control group (LIMMA, p < 0.001, **Table 2**)  Putative drug targets significantly altered in the VTE vs. control groups *PDGFBCOL3A1COL1A1COL1A2CXCL12APCSCOL16A1TNFSF13COL8A1COL5A2COL14A1MMP28TTRAPOC3COL6A1AOC3DPP4APOA1PDGFRBCOL6A3BST1COL6A2ABCB1PTGS1
Genes (24): ABCB1, AOC3, APCS, APOA1, APOC3, BST1, COL14A1, COL16A1, COL1A1, COL1A2, COL3A1, COL5A2, COL6A1, COL6A2, COL6A3, COL8A1, CXCL12, DPP4, MMP28, PDGFB, PDGFRB, PTGS1, TNFSF13, TTR
